Gene lists read by software from the paper's tables and supplementary files (Rummagene). Names were converted to human gene symbols, whatever the organism studied; row order is not kept.

Genes (22): TNFRSF12A FOLH1 CD48 CDH6 ITGA6 TACSTD2 CD276 TNFRSF10C TNFRSF21 CDH13 MUC16 CD24 CD9 CEACAM21 PROM2 IGFLR1 FOLR3 MET TNFRSF18 MUC15 WFDC2 PAX8
Column: mmc3.docx-0-Gene_Symbol

Paper: PMC12539249
